Paper: PMC3772478
Source: Rummagene, which extracts columns of genes from supplementary tables. Genes are given as human symbols even where the study used another organism, and not in the table's order.

Column: e-69-o1045.pdf-1-Unnamed_0
Genes (13): C12orf57, C2, C3, C4A, C5, C6, C7, C9, HM13, HSPB8, PLAC8, RLN2, SUPT20H
